Source: Rummagene, which extracts columns of genes from supplementary tables. Genes are given as human symbols even where the study used another organism, and not in the table's order.

Genes (870): AARS2, ABCC5, ABHD5, ABI1, ABRACL, ACAP3, ACER2, ACER3, ACSF3, ACSS2, ACTR6, ADAD2, ADAM12, ADAP2, ADD1, ADGRL4, AFF4, AGAP1, AGK, AGO1, AGO2, AGPAT5, AIF1L, AIG1, AK4, AKAP11, AKAP13, AKAP8L, ALDH6A1, ALG12, ALKBH7, AMBRA1, AMMECR1, ANKRD10, ANKRD17, ANKRD37, ANKRD52, ANKZF1, ANLN, AP1AR, APH1A, APLNR, APPL1, AR, ARF1, ARFGAP1, ARHGAP1, ARHGAP23, ARHGEF26, ARID1B, ARL14EP, ARL16, ARL4A, ARMC1, ARPC1A, ARPC5L, ARRDC4, ARX, ASF1B, ASH1L, ATF7IP2, ATG4D, ATP6V1B1, ATP6V1G1, ATXN7, BAG4, BAHCC1, BANP, BARX1, BAZ1A, BAZ1B, BBX, BCL6, BCL6B, BET1L, BFAR, BIRC6, BLOC1S5, BMP8A, BMP8B, BPIFB1, BPTF, BRIX1, BROX, BTBD16, BTBD9, BTNL9, BZW2, C1GALT1, CAMK2D, CAMSAP1, CAPN10, CAPSL, CARHSP1, CBL, CBLN3, CBX2, CBX4, CBX5, CC2D1A, CCAR1, CCDC59, CCDC93, CCSAP, CD44, CD93, CDC26, CDC42BPA, CDCA3, CDCA8, CDCP1, CDK12, CDR2L, CEBPD, CELF1, CELF5, CEMIP2, CENPK, CENPM, CENPN, CENPP, CENPU, CEP152, CEP19, CEP20, CEP350, CEP43, CEP70, CEP76, CEP89, CERS1, CERS6, CHEK1, CHORDC1, CHPT1, CHRNA10, CHST12, CISD1, CISH, CKLF, CLCN5, CLDN12, CLDN15, CLN8, CLPB, CLPTM1L, CMC1, CMIP, CMTM6, CNNM3, CNOT12, COLGALT1, COMTD1, COPB1, COPS7A, COPZ1, COX15, COX19, COXFA4L2, CPD, CPEB4, CPNE5, CPPED1, CRBN, CREBRF, CRELD2, CRIP2, CSGALNACT2, CSTF3, CUX1, CXADR, CYP46A1, CYRIB, DAAM1, DAPK1, DAZAP1, DBNDD1, DCAF12, DCP1A, DDHD1, DDIT4, DDX56, DEF8, DENND1B, DEPDC1, DEPDC1B, DESI1, DGAT2, DGKG, DGKZ, DHRS11, DHX30, DHX36, DIP2B, DIRAS1, DISP1, DLL4, DLST, DNAJA4, DNAJB11, DNAJB14, DNAJC12, DNAJC24, DNAJC3, DNMT3B, DOCK8, DOCK9, DONSON, DOT1L, DPP7, DR1, DUSP10, DUSP8, DVL1, DYNC2I2, DYNLT2B, EARS2, ECI2, EDEM3, EFNA3, EIF1AD, EIF1AX, EIF3B, EIF4EBP1, ELF1, ELF2, ELMO1, ELOVL6, EMILIN3, ENOPH1, ENTR1, ENY2, EP400, ERMP1, ERO1A, ESRP1, ETS1, EWSR1, EXOC5, EXOG, FADS3, FAM114A1, FAM117B, FAM120C, FAM133B, FAM219A, FAM220A, FASTKD1, FBRS, FBXL6, FBXO32, FBXO45, FBXO6, FBXW8, FCGRT, FGB, FGFR1OP2, FKBP11, FLCN, FLT1, FLT4, FLVCR1, FMNL3, FN1, FNBP1L, FNBP4, FNDC1, FNDC3B, FNIP2, FNTA, FOSL2, FOXE3, FOXL2, FOXO3, FRMD8, FUBP3, FUS, FXR1, FYTTD1, G2E3, G3BP1, GALNT11, GALNT14, GALNT9, GART, GAS2L3, GASK1B, GDAP1, GDF1, GDPD3, GID8, GIT1, GLS, GLYR1, GMEB1, GMEB2, GNAS, GNG12, GNL3L, GOLPH3L, GOLT1A, GOSR2, GPATCH2, GPATCH2L, GPR158, GPR173, GPR26, GPR37L1, GPR88, GRAP, GRHL2, GRIN3A, GRINA, GRPEL2, GSPT1, GTF3A, GTF3C4, GUCY1A2, H2AZ2, HDHD3, HECW2, HELLS, HEMGN, HEY1, HILPDA, HIPK2, HJURP, HK2, HKDC1, HMBOX1, HOMER3, HOOK3, HOXC10, HPN, HS3ST2, HS3ST4, HTT, HYCC1, IBTK, IDH1, IER5L, IFT74, IGSF8, IKZF4, ILKAP, IMMP1L, INIP, IQSEC2, IRF2BP2, IRX2, ISYNA1, ITGA11, ITPR1, ITPRIPL2, JMJD1C, JMY, KAT8, KCNE3, KCNJ2, KCTD15, KDELR2, KDM2B, KDM5A, KIF13B, KIF20A, KIF20B, KIF4A, KIFC2, KLHDC8A, KLHL24, KLHL28, KMT2C, KMT2E, KNDC1, KPNA1, KPTN, KREMEN2, LEMD3, LHFPL1, LIFR, LIMD1, LINGO1, LIPG, LIX1, LMBR1L, LONRF2, LRATD2, LRCH3, LRFN3, LRG1, LRIF1, LRRC37A, LRRC4, LRRC58, LRRFIP1, LSG1, LSMEM1, LUC7L, LUC7L2, LUC7L3, LXN, LYAR, LYN, LYRM2, LYRM7, LYZL4, LZTFL1, MACF1, MACROH2A1, MAD2L2, MAF1, MAFB, MAL2, MALSU1, MANEAL, MAP2, MAP3K13, MAP3K3, MAP3K8, MAP4K4, MAPK1, MARK3, MARK4, MBD5, MBOAT2, MCRIP2, MCU, MDGA1, MDH1, MECOM, MED1, MED13, MED28, MEPCE, MEX3A, MGAT4B, MIB1, MICAL3, MICALL2, MID1IP1, MIDN, MIMS1, MIS18BP1, MKNK2, MKS1, MLEC, MLLT1, MLLT6, MORF4L2, MPLKIP, MPZL1, MR1, MREG, MRPL11, MRPL32, MRPL51, MRPL52, MRPS25, MRRF, MRTO4, MSANTD3, MSI2, MSL1, MTBP, MTDH, MTHFD1L, MTRF1L, MTUS1, MYEF2, MYLK2, N4BP2, N4BP2L2, NAA25, NAA30, NADK2, NARF, NAV1, NAV2, NCAPH2, NCEH1, NCKIPSD, NDC1, NDUFAF6, NDUFB10, NDUFC2, NECAP2, NEIL2, NEMF, NETO2, NF2, NFATC2IP, NFIC, NFKBIZ, NGEF, NHSL1, NIN, NOM1, NOP58, NRN1, NRP1, NSD1, NSMCE2, NSRP1, NSUN4, NT5C3A, NTM, NTMT1, NUB1, NUCKS1, NUDCD1, NUF2, NUFIP2, NUP155, NUP58, OCIAD1, OGA, OGFOD1, OPA3, OSBP2, OSBPL11, OSBPL8, OTULIN, OXNAD1, OXSM, PABPC1, PAG1, PAK2, PALLD, PANK3, PANX3, PAPOLG, PARD3, PARP14, PAX8, PBK, PCDHB2, PCDHB5, PCDHB7, PCDHB9, PCNX1, PCSK7, PDCD5, PDK1, PERP, PEX26, PGAM5, PGBD5, PGP, PHF20L1, PHIP, PHKB, PHTF2, PI4K2A, PIAS1, PIK3CB, PIKFYVE, PILRA, PIM3, PIP4P2, PJA1, PKNOX1, PKP4, PLCB4, PLCXD1, PLEKHA8, PLEKHF2, PLS3, PLXNA1, PLXNA4, PML, PNISR, PNPLA8, POLDIP2, PON2, POP1, POU2F1, PPCDC, PPFIA1, PPP1R12B, PPP1R16A, PPP1R37, PPP1R3E, PPP3R1, PPP4R2, PRC1, PREB, PRKCI, PRLR, PRPF39, PSMA7, PSMD11, PSRC1, PTCD2, PURB, PUS7, PWWP2A, PXK, QSER1, QTRT2, RAB10, RAB11B, RAB11FIP4, RAB12, RAB18, RAB1B, RAB24, RAB35, RAB39B, RABL6, RACGAP1, RAD51B, RAE1, RAF1, RARS2, RASA2, RASAL2, RASSF3, RBBP4, RBBP6, RBM25, RBM26, RBM28, RBM39, RBM4, RC3H2, RCCD1, RCOR2, RECK, RFC3, RHOU, RIC1, RILPL1, RMND5A, RNF144B, RNF208, RNF213, RNF217, RNF34, ROCK1, RP1L1, RPF2, RPP14, RPRD1B, RRAGD, RRP1, RSF1, RSRC1, RSRC2, RSU1, RUVBL1, SACK1A, SAMD10, SAMD4B, SAP30L, SARNP, SBNO1, SCAF11, SCAI, SCN3B, SDCCAG8, SEC22C, SEC63, SECISBP2, SEMA6A, SENP5, SERP1, SESN2, SESN3, SETD3, SETD5, SGK2, SH3RF1, SH3YL1, SHCBP1, SHISA3, SHROOM1, SHROOM3, SHTN1, SIRAL2, SIRT6, SKI, SKP2, SLC12A7, SLC16A1, SLC16A6, SLC22A23, SLC25A22, SLC25A26, SLC25A37, SLC2A8, SLC35B3, SLC36A4, SLC38A1, SLC38A2, SLC38A7, SLC39A3, SLC51A, SLC52A2, SLC6A15, SLC9B2, SLTM, SLU7, SMARCAL1, SMC4, SMIM10L1, SNRPN, SNTG1, SNX2, SNX25, SOCS1, SOCS7, SOX4, SP110, SPATA13, SPIN1, SPPL3, SRD5A3, SREBF2, SRGAP1, ST3GAL2, STC2, STPG1, STX17, STYX, SUB1, SYAP1, SYNDIG1, SYT7, TACC3, TAF2, TAOK1, TAOK2, TARS1, TBC1D10B, TBC1D15, TBL1XR1, TCEA2, TEX10, TFB1M, TFRC, THBS2, THOC2, TIGD5, TIPE1, TJP2, TKT, TLCD3B, TLE3, TM2D1, TMC5, TMCO6, TMEM107, TMEM132A, TMEM201, TMEM260, TMEM263, TMEM267, TMEM39A, TMEM41A, TMEM68, TMEM70, TMF1, TMOD3, TMPO, TMSB10, TMT1B, TMUB1, TNFRSF10B, TNPO2, TNPO3, TNRC18, TNRC6B, TOMM5, TOMM70, TPX2, TRA2A, TRABD, TRAPPC10, TRAPPC12, TRIAP1, TRIM25, TRIM33, TRIO, TRMT10C, TRMT13, TRMT6, TRNT1, TRPM7, TRPS1, TSC1, TSEN54, TSHZ2, TSLIG3A, TSLIG3C, TSPAN13, TTC14, TTLL5, TTYH3, TYW3, U2SURP, UBA6, UBAP2, UBE2O, UBE2T, UBE4B, UBN1, UBQLN2, UBQLN4, UBR5, UBTD2, UFSP2, UGCG, UHMK1, UHRF1, UIMC1, UNK, URI1, USO1, USP13, USP37, USP47, USP48, VANGL1, VAV2, VCAN, VCP, VGF, VPS13B, VPS13C, VSIG10, WAC, WDR26, WDR43, WDR5, WDR55, WDR90, WIZ, WNT9B, WRNIP1, WWC1, YARS1, YARS2, YEATS2, YIPF5, YIPF6, YPEL2, YWHAG, ZBED6, ZBTB10, ZBTB11, ZBTB38, ZBTB44, ZBTB7A, ZC3H18, ZC3H8, ZCCHC10, ZCCHC2, ZCCHC7, ZDHHC9, ZFAND3, ZFP41, ZFP90, ZHX1, ZIC5, ZMYND8, ZNF106, ZNF148, ZNRF1, ZXDB, ZXDC
Column: NIHMS1529083-supplement-4.xlsx-Chandran-Unnamed_1
Caption: and to 943 genes upregulated in metastatic prostate cancer (P < 0.0001; Fig. 6f, **Supplementary Table S2**)

Genes (1239): AACS, ABCA13, ABCA3, ABCC1, ABCC3, ABCC4, ABHD4, ABI2, ACADM, ACADSB, ACO1, ACOXL, ACP6, ACTG2, ADAM12, ADAM19, ADAM22, ADAMTS15, ADAMTS3, ADAT1, ADD2, ADD3, ADGRA3, ADGRF1, ADIPOR2, ADORA2B, ADSL, AFAP1, AGL, AGO1, AGPAT3, AGPS, AGR2, AHR, AIFM2, AIG1, AK4, AKAP11, AKAP5, AKAP6, AKR1B10, ALDH1A3, ALDH1L2, ALDH5A1, ALDH7A1, ALG10B, ALMS1, AMIGO2, ANAPC1, ANAPC4, ANK3, ANKRD1, ANKRD18B, ANKRD22, ANKRD50, ANO6, ANP32A, ANP32B, ANP32E, ANPEP, ANTXR1, APLN, APOBEC3C, APOL6, APPL2, ARAP3, ARB2A, ARFGEF3, ARHGAP11A, ARHGAP11B, ARHGAP24, ARHGAP26, ARHGAP28, ARHGAP32, ARHGAP35, ARHGAP6, ARHGEF40, ARID5B, ARMC7, ARMC9, ARSJ, ASAP3, ASCC3, ASH2L, ASPH, ASPM, ASPN, ATAD5, ATG10, ATIC, ATM, ATP10A, ATP11C, ATP1A1, ATP1B1, ATP2B1, ATP7A, ATP8A1, ATP8B1, ATR, ATXN10, B3GALNT1, B3GNT5, B3GNT7, BABAM2, BACE1, BACE2, BASP1, BBX, BEND5, BEND7, BEX1, BHLHE41, BICC1, BLID, BLM, BLMH, BLTP2, BMF, BMPR1B, BNC2, BORA, BRCA2, BRI3BP, BRINP2, BSN, BTBD2, BTN3A3, BTNL9, BUB1B, C18orf54, C21orf91, C2CD5, C5, C5orf15, C5orf46, C9orf152, C9orf40, CA12, CA9, CABLES1, CACHD1, CAD, CALB2, CAMK1D, CAMK2G, CAP2, CAPS, CAPS2, CARF, CASK, CASP2, CAT, CAV1, CBR4, CBX5, CCDC106, CCDC125, CCDC138, CCDC14, CCDC18, CCDC6, CCDC7, CCDC85A, CCDC88A, CCDC88C, CCN2, CCN4, CCNB2, CCNJL, CCNYL1, CCSER1, CD44, CDC42EP3, CDCA7, CDH2, CDH3, CDH7, CDK18, CDK19, CDK5RAP2, CDKAL1, CDKL1, CDKL2, CDKN2C, CELSR1, CENPF, CENPI, CEP170, CEP250, CEP290, CEP78, CEP83, CEP85L, CERS6, CFAP263, CFAP44, CHAMP1, CHD3, CHD6, CHML, CHRNA1, CHST14, CHSY1, CIBAR1, CILK1, CIP2A, CIT, CKAP4, CKAP5, CLCC1, CLCN3, CLDN1, CLDN11, CLDN3, CLEC7A, CLIP2, CLMN, CLSTN3, CLTCL1, CMBL, CMSS1, CNRIP1, CNTLN, CNTNAP2, CNTNAP3, CNTRL, COA1, COL12A1, COL13A1, COL18A1, COL2A1, COL5A2, COL8A1, COTL1, CPD, CPS1, CPT1A, CPVL, CREB5, CRTAP, CRYZ, CSGALNACT1, CSRNP3, CSRP2, CTBS, CTHRC1, CUEDC1, CUL4B, CUL7, CXorf38, CYB5A, CYFIP2, CYP39A1, DAG1, DAP, DARS2, DBF4, DCBLD1, DCBLD2, DCP2, DDAH1, DDHD1, DDX10, DENND1B, DENND2B, DENND5A, DEPDC1, DEPDC1B, DHCR24, DHCR7, DHRS3, DIP2B, DISC1, DLG3, DLGAP5, DLX1, DNAAF5, DNAH14, DNAH5, DNAJC10, DNAJC18, DNAJC22, DNM3, DNMT1, DOCK7, DPY19L2, DTNA, DTWD2, DTX4, DYNC2H1, DYNC2I1, DYNLL2, DZIP3, E2F5, ECPAS, EDEM1, EEF2K, EEIG2, EFEMP1, EFHC2, EFNA5, EFNB3, EGF, EGLN3, EHBP1, EIF2AK4, ELAVL1, ELOVL2, ELOVL5, EML4, EML5, EMP2, ENAH, ENOSF1, ENPP1, ENTPD3, ENTREP3, EPAS1, EPB41L1, EPB41L2, EPHB6, EPHX1, EPHX2, EPS8, ERAP1, ERAP2, ERBB2, ERLIN1, ERMP1, ERV3-1, ESPL1, ESRRG, ETFB, ETV1, ETV6, EVL, EXD2, EXPH5, EYA2, EYA4, F2R, F2RL1, FADS1, FADS2, FAF1, FAH, FAM107B, FAM117B, FAM120C, FAM131B, FAM13A, FAM162A, FAM169A, FAM20C, FAM216A, FAM227A, FAM234B, FANCA, FANCC, FANCD2, FANCL, FARP1, FARSB, FBLN1, FBN2, FBXL13, FBXO41, FBXW2, FBXW8, FDFT1, FGD3, FHOD3, FKBP7, FMNL1, FNDC3B, FOCAD, FOXA1, FOXM1, FOXP1, FOXRED2, FRMD5, FRMPD4, FSBP, FSD1, FYB1, FZD3, FZD4, FZD8, G6PC3, GALM, GALNT1, GALNT10, GALNT2, GALNT7, GAMT, GANAB, GATA3, GBP2, GCLC, GCN1, GDF11, GDF15, GEMIN5, GGCT, GLDC, GLG1, GLI3, GLIPR1L1, GMDS, GNA12, GNA14, GNB4, GNG11, GNG2, GNL3L, GOPC, GPC4, GPC6, GPHN, GPM6B, GPR135, GPR151, GPR156, GPR173, GPR37, GPR39, GPR87, GPRC5C, GRHL2, GSDME, GSR, GSTA4, GTF2A1, GTF3C4, GTSE1, GUCY1A1, GUCY1B1, GUF1, GXYLT2, H1-3, H2AZ2, H2BC13, H2BC15, H6PD, HACD4, HADH, HAS3, HCAR1, HDAC4, HEATR1, HEPHL1, HEXIM1, HIBCH, HID1, HIF1A, HILPDA, HIP1, HIVEP3, HLCS, HLTF, HMCN1, HMGB1, HMGB3, HMGCR, HMGCS1, HMGN2, HMGN3, HNF4G, HNRNPA3, HNRNPD, HNRNPUL1, HOMER1, HOOK1, HOXA10, HOXA11, HOXA13, HOXA9, HOXB13, HOXC13, HPCAL1, HPGD, HPRT1, HS2ST1, HS6ST2, HSD17B7, HSDL2, HSP90AA1, HSPA4L, ICE2, IDE, IDH1, IDH2, IDI1, IDS, IFT122, IFT172, IFT88, IGF2BP3, IGFBP5, IGSF10, IL17RD, IL7R, ILF3, INTU, IPO5, IPO8, IREB2, IRF2BPL, IRS1, ITGA10, ITGAV, ITGB3BP, ITGB8, ITPR1, IVD, JADE2, JCAD, JPH2, JRK, KATNAL1, KCNC4, KCNK5, KCNMB4, KHDRBS1, KHSRP, KIAA0586, KIAA1217, KICS2, KIF14, KIF15, KIF18B, KIF20A, KIF20B, KIF2A, KIF3A, KIF3C, KIF5C, KIRREL1, KIZ, KLF12, KLF5, KLHL25, KLHL3, KLHL42, KLHL5, KNL1, KNTC1, KRT4, KRT75, KYAT3, L2HGDH, L3HYPDH, LACTB2, LAMA4, LAMB1, LASP1, LBR, LDLR, LDOC1, LGALS3BP, LIFR, LIG3, LIMCH1, LIMK1, LIPG, LMAN1, LMLN, LMNB1, LMO3, LNPK, LOXL1, LOXL2, LOXL3, LPAR1, LPAR3, LPCAT1, LPIN1, LPXN, LRATD1, LRBA, LRFN1, LRIG1, LRP12, LRP5, LRP6, LRP8, LRPPRC, LRRC61, LRRC8B, LTBP1, LXN, LYPLAL1, MACC1, MAGI3, MAML2, MAML3, MAN1A1, MANSC4, MAP2, MAP2K6, MAP3K12, MAP3K15, MAP3K20, MAP3K5, MAP4K3, MAP7D2, MAT2A, MBNL2, MBNL3, MBOAT7, MCAM, MCCC1, MCCC2, MCF2L, MCOLN2, MCTP1, MDC1, MDK, MDM4, ME1, ME2, MED12, MED14, MED24, MEF2C, MEN1, MESP1, MEST, MEX3A, MGAT5B, MGME1, MGST1, MIB1, MICAL2, MICALL2, MID1, MIDEAS, MINPP1, MIPEP, MIS18A, MLEC, MLLT1, MLLT11, MMAB, MMD, MMP13, MMP16, MMS22L, MNS1, MOCOS, MOK, MORN1, MOXD1, MPDZ, MPHOSPH9, MSH3, MSMO1, MTBP, MTHFD1, MTR, MTUS1, MTX3, MYEF2, MYH10, MYH15, MYLIP, MYLK, MYO1B, NAA40, NAALADL2, NACC1, NADK2, NALCN, NANOS1, NARS2, NASP, NBEA, NBPF1, NCAPD2, NCAPD3, NCAPG2, NCOA3, NDC1, NDST1, NEDD9, NEK6, NES, NETO1, NEURL1B, NF2, NFATC4, NFE2L3, NFIA, NFIB, NFIC, NFIX, NFYA, NID1, NIN, NIPSNAP2, NLGN2, NLN, NMD3, NNMT, NOL9, NOTCH3, NOX5, NPAS2, NPAS3, NPM3, NPNT, NPRL3, NR2F1, NREP, NRK, NRP1, NRSN2, NSD2, NT5DC3, NUAK1, NUBPL, NUCKS1, NUDT13, NUF2, NUP155, NUP210, NWD1, NXPE3, NYNRIN, OBSL1, OGDHL, OGFRL1, OGN, OLFML3, OPA1, OPN3, ORAI2, OTULINL, OXCT1, P2RX4, P2RX7, P3H3, PADI2, PAG1, PAICS, PAIP2B, PAK3, PALLD, PALM2AKAP2, PALMD, PANK1, PANK3, PAPOLA, PAPSS2, PAQR8, PARN, PARP1, PARP4, PARVB, PATE4, PATZ1, PAWR, PBX1, PCCA, PCCB, PCDH18, PCDHB3, PCDHGA5, PCM1, PCNX2, PCYOX1L, PDE1C, PDE4D, PDE5A, PDE7A, PDGFB, PDIA5, PDK1, PDK3, PEG10, PFKFB4, PFN2, PGD, PGM2L1, PGM5, PHACTR3, PHF14, PHF19, PHF8, PHKA2, PHKB, PHLDB1, PHTF1, PHTF2, PI4KA, PIAS2, PIAS3, PIK3C2A, PIK3C2B, PIK3R3, PIR, PKD2, PKHD1, PKIB, PLA2G12A, PLA2G4A, PLAC8, PLCB1, PLCE1, PLCG1, PLCH1, PLEKHB1, PLPP3, PLXNA4, PLXND1, PMEPA1, PMP22, PMS1, POFUT1, POGLUT3, POLA1, POLI, POLR1A, PPARG, PPFIBP1, PPIP5K2, PPM1H, PPM1L, PPP1R9A, PPP3CB, PPT1, PRAC1, PRDM5, PREP, PRIMPOL, PRKACA, PRKACB, PRKCA, PRKD3, PRKG1, PRKX, PRPF19, PRR11, PRR16, PRR5L, PRRC2A, PRRC2B, PRRT3, PRSS23, PRTFDC1, PRTG, PSD3, PSIP1, PSME3, PSMG4, PTBP2, PTGFR, PTK7, PTN, PTPN13, PTPN4, PTPRF, PTPRJ, PTPRK, PTX3, PUM3, PXDN, QTGAL, R3HDM1, RAB15, RAC3, RAD21, RAD54B, RAI1, RAI14, RALGAPA2, RASSF2, RAVER1, RAVER2, RBBP4, RBBP8NL, RBCK1, RBM12B, RBM4, RBMS3, RBMXL1, RCC2, RCN1, RDH11, REV3L, RFC3, RGL1, RGS3, RHOBTB1, RHOBTB2, RHOBTB3, RIF1, RIMKLA, RINL, RNF130, RNF157, RNF26, RNFT2, ROBO1, ROCK2, ROR1, ROS1, RPGRIP1L, RPH3AL, RPIA, RPS6KA2, RRP1B, RTF1, RTKN2, RTL6, RTTN, RUNX2, S1PR3, S1PR5, SALL2, SAMD13, SAXO6, SBK1, SCARB1, SCD, SCG5, SCMH1, SCN9A, SDK1, SEH1L, SELENON, SEMA3A, SEMA3D, SEMA3E, SEMA4A, SEMA4C, SEMA5A, SEMA6B, SENP6, SENP7, SESTD1, SF3B3, SFXN2, SFXN5, SGCB, SGCE, SGO2, SH2B3, SH3BP5, SH3GL2, SH3PXD2B, SHB, SHC3, SHISA3, SHMT1, SHROOM2, SIAE, SIDT1, SINHCAF, SIPA1L2, SIRPA, SIRT5, SIX4, SKP2, SLC12A2, SLC16A14, SLC16A9, SLC19A1, SLC1A3, SLC22A23, SLC23A2, SLC24A1, SLC29A1, SLC2A10, SLC2A12, SLC30A7, SLC35B4, SLC35D4, SLC37A1, SLC38A4, SLC38A6, SLC44A1, SLC45A3, SLC4A4, SLC4A7, SLC4A8, SLC7A11, SLC7A2, SLC9A7, SLCO3A1, SLFN11, SLITRK6, SLX4IP, SMAD1, SMAD3, SMAD5, SMAD6, SMARCA1, SMARCC1, SMARCD1, SMC1A, SMC4, SMO, SNTB1, SNX10, SNX27, SORBS2, SORD, SORL1, SOX4, SPAG5, SPATA13, SPATA20, SPATS2L, SPDEF, SPDL1, SPEF2, SPICE1, SPRY1, SPTB, SPTBN1, SPTBN2, SPTLC3, SPTSSB, SQLE, SREBF1, SREBF2, SRGAP3, SRM, SRPX, SRRM1, SSPN, SSR1, SSRP1, SSX2IP, ST3GAL2, ST6GAL1, ST6GAL2, STARD4, STAU2, STEAP2, STEAP3, STIL, STK32A, STK39, STOM, SULF2, SUOX, SUPT16H, SUPT20H, SUSD3, SUV39H2, SYCP2, SYT9, SYTL2, TACC1, TADA3, TAF1, TAMM41, TANC1, TARBP1, TARDBP, TATDN1, TBC1D16, TBC1D5, TBC1D7, TBC1D8, TBCCD1, TBCD, TBL1X, TBL1XR1, TBPL1, TCAF2, TCF4, TCF7L2, TCN1, TCTN1, TDP1, TEAD2, TENM4, TENT5C, TERF1, TET1, TEX261, TEX9, TFB1M, TFPI, TFRC, TGFB2, TGFB3, TGFBR2, TGM2, THADA, THOC2, TICRR, TIGD2, TKFC, TLE4, TLN1, TLR6, TMED10, TMED8, TMEM125, TMEM135, TMEM139, TMEM156, TMEM170B, TMEM181, TMEM45B, TMEM65, TMEM67, TMEM97, TMT1A, TMT1B, TMTC2, TMX4, TNC, TNFRSF11B, TNFRSF21, TNIK, TNKS, TNRC18, TNS3, TOP2A, TOP2B, TOX, TP53BP1, TPX2, TRAPPC6A, TRERF1, TRHDE, TRIB2, TRIM2, TRIM59, TRIM6, TRMT2B, TRPS1, TSEN2, TSHZ2, TSLIG3B, TSPAN15, TTC39C, TTC5, TTC6, TTF2, TTL, TTLL5, TTLL7, TTYH3, TUB, TUBA1A, TUT4, TYMS, U2AF1, UBAC2, UBE2O, UBXN2B, UCP2, UGGT1, UGGT2, UNC119B, UNC5C, URB1, USP13, USP22, USP40, USP46, UTP20, VANGL1, VARS1, VAV3, VDR, VEGFC, VEZF1, VPS13A, VWA8, VWDE, WDHD1, WDPCP, WDR27, WNK2, WNK4, WNT7B, WSCD1, WWC3, WWTR1, XK, XPNPEP3, XPO4, XPO5, XPO7, YPEL4, ZBED3, ZBTB2, ZBTB44, ZBTB8B, ZC3H12C, ZC4H2, ZCCHC14, ZCCHC24, ZDBF2, ZKSCAN2, ZMYM1, ZMYM3, ZNF10, ZNF107, ZNF117, ZNF175, ZNF195, ZNF22, ZNF248, ZNF25, ZNF253, ZNF280C, ZNF286A, ZNF358, ZNF385D, ZNF445, ZNF462, ZNF496, ZNF512B, ZNF519, ZNF608, ZNF621, ZNF680, ZNF695, ZNF703, ZNF704, ZNF708, ZNF736, ZNF792, ZNF853, ZNF860, ZNF92, ZNHIT6, ZRANB3, ZSCAN31, ZYX
Column: NIHMS1529083-supplement-4.xlsx-Chandran-Unnamed_2
Caption: and to 943 genes upregulated in metastatic prostate cancer (P < 0.0001; Fig. 6f, **Supplementary Table S2**)

Genes (84): ADAM12, AGO1, AIG1, AK4, AKAP11, BBX, BTNL9, CBX5, CD44, CERS6, CPD, DDHD1, DENND1B, DEPDC1B, DIP2B, ERMP1, FAM117B, FAM120C, FBXW8, FNDC3B, GNL3L, GPR173, GRHL2, GTF3C4, H2AZ2, HILPDA, IDH1, ITPR1, KIF20A, KIF20B, LIFR, LIPG, LXN, MAP2, MEX3A, MIB1, MICALL2, MLEC, MLLT1, MTBP, MTUS1, MYEF2, NADK2, NDC1, NF2, NFIC, NIN, NRP1, NUCKS1, NUF2, NUP155, PAG1, PALLD, PANK3, PDK1, PHKB, PHTF2, PLXNA4, RBBP4, RBM4, RFC3, SHISA3, SKP2, SLC22A23, SMC4, SOX4, SPATA13, SREBF2, ST3GAL2, TBL1XR1, TFB1M, TFRC, THOC2, TMT1B, TNRC18, TPX2, TRPS1, TSHZ2, TTLL5, TTYH3, UBE2O, USP13, VANGL1, ZBTB44
Column: NIHMS1529083-supplement-4.xlsx-Chandran-Unnamed_3
Caption: and to 943 genes upregulated in metastatic prostate cancer (P < 0.0001; Fig. 6f, **Supplementary Table S2**)

Genes (1296): AAR2, AASDH, ABHD14B, ABHD16A, ABHD17B, ABHD17C, ABI2, ABT1, ACACB, ACADSB, ACBD6, ACP6, ACSF2, ACSF3, ACTN4, ACTR3, ACVR2A, ADAMTS1, ADCY5, ADD3, ADGRA2, ADGRL3, ADHFE1, ADI1, ADIPOR1, ADNP, ADNP2, ADPGK, ADRB1, AFF3, AGBL5, AGFG2, AGGF1, AGO1, AGPS, AGR2, AGTRAP, ALG2, ALG5, ALKBH3, ALS2, AMIGO1, AMN1, ANAPC16, ANGPTL1, ANGPTL2, ANKDD1A, ANKRD11, ANKRD16, ANKRD29, ANKRD39, ANKRD44, ANO1, ANO5, ANO6, ANP32E, ANTXR1, ANTXR2, AP1M1, AP3M1, AP4E1, APCDD1, APMAP, APPL2, ARB2A, ARF6, ARFGEF2, ARGLU1, ARHGAP10, ARHGAP26, ARHGAP27, ARHGAP39, ARID2, ARID4B, ARL10, ARL13B, ARL5A, ARL5B, ARMC6, ARMCX5, ARPP19, ARRB1, ARSJ, ASAP3, ASB12, ASB2, ASB7, ASH1L, ATE1, ATF6, ATF7IP, ATG2B, ATL2, ATL3, ATP6V0A2, ATP8B2, ATRIP, ATXN1L, AZI2, B3GALNT1, B4GALT5, BAALC, BABAM1, BACE1, BBS2, BCAS3, BCL2L12, BCL2L13, BDH2, BEX3, BHMT2, BID, BIVM, BLOC1S2, BMP7, BMPER, BMPR2, BOC, BOK, BPTF, BRAF, BRD9, BRK1, BTAF1, BTRC, C12orf57, C1GALT1, CAB39, CAB39L, CACHD1, CACNB4, CALML4, CAMK1D, CAMK2D, CAMK2N1, CAMK4, CAMTA1, CAND2, CANT1, CAPN3, CAPN8, CAPNS2, CARS2, CCDC149, CCDC40, CCDC6, CCDC68, CCDC8, CCDC82, CCDC88A, CCDC92, CCL28, CCNB1IP1, CDC37L1, CDC42EP3, CDC50A, CDC73, CDCA7L, CDH10, CDH19, CDIP1, CDKL3, CDS1, CEACAM1, CEBPZ, CELF2, CELF3, CEP120, CEP192, CEP57L1, CEP95, CERS6, CFC1, CFL2, CGNL1, CHAMP1, CHCHD10, CHD3, CHD9, CHMP4B, CHMP6, CHODL, CHPF2, CHRDL2, CHRM3, CHST14, CIMAP3, CIRSR, CLDN11, CLIC3, CLIP4, CLOCK, CLU, CLXN, CMKLR2, CMPK1, CMYA5, CNOT7, CNPY3, CNST, CNTN3, CNTN4, CNTNAP2, COA3, COA5, COA6, COL11A1, COL12A1, COL14A1, COL24A1, COL26A1, COL27A1, COL8A1, COL8A2, COL9A1, COL9A2, COMMD10, COMMD5, COMMD7, COPS4, COPZ1, COPZ2, COQ10B, COQ4, COQ7, COQ8A, CORO1C, CORO2A, COX14, CPED1, CPXM2, CRACR2B, CRBN, CRIP3, CRISPLD1, CRISPLD2, CRTAP, CRYL1, CSGALNACT1, CSRNP1, CTDSP1, CTSO, CTTNBP2NL, CUEDC1, CUTA, CUTC, CUX1, CXXC1, CYB5R2, CYBRD1, CYGB, CYP39A1, DAB2, DAB2IP, DACH1, DACT1, DACT3, DAPL1, DCAF1, DCBLD2, DCHS1, DCLK1, DCP1B, DCPS, DCTN4, DCXR, DDAH1, DDR2, DDX50, DEF6, DENND10, DENND4C, DENND5B, DERL2, DHFR, DHRS13, DHRS7B, DHTKD1, DIDO1, DIP2B, DIPK1C, DMKN, DNAJB12, DNAJB5, DNAJC10, DNAJC18, DNAJC3, DNALI1, DNMT3A, DOLPP1, DPH3, DPP8, DPY19L3, DSC2, DSC3, DSG2, DST, DTWD1, DTX3, DYNC1I1, DYNC1LI2, DYNC2H1, EAF2, ECE1, ECHDC1, EDC3, EEF1AKMT1, EEF2K, EFHD2, EGLN2, EHD2, EIF2B3, EIF2D, EIF3L, EIF4ENIF1, ELK4, ELMO2, ELOVL1, ELP2, ELP5, ELP6, EMB, EMC10, EMC8, EMCN, EML6, EMP2, ENAH, ENHO, ENOX1, ENPP5, ENTREP1, ENY2, EPB41L5, EPC1, EPC2, EPHA3, EPHA7, EPS8L2, ERBB3, ERC1, ERG, ERGIC2, ERLEC1, ERLIN1, ERLIN2, ERMARD, ESRP2, ESYT2, ETV3, ETV6, EVA1C, EVL, EXOC1, EXOC4, EXOC6, EXOSC1, EXOSC5, FAF1, FAM107A, FAM124A, FAM135A, FAM13B, FAM169A, FAM174B, FAM178B, FAM216B, FAM219B, FAM221A, FAM234A, FAM3B, FAM76B, FAT3, FAXC, FBLIM1, FBRSL1, FBXL12, FBXL15, FBXL20, FBXL3, FBXO15, FBXO2, FBXO22, FBXO32, FER, FERMT1, FGD6, FGF13, FHL3, FHOD3, FIGN, FITM2, FKBP7, FLRT3, FMNL2, FOXN3, FOXO4, FRMD4A, FRS2, FUNDC2, FUS, FZD3, G6PC3, GABRQ, GALNT12, GATA5, GCOM1, GDF11, GDNF, GEMIN7, GFRA1, GGA1, GGNBP2, GHDC, GJC1, GLB1L, GLG1, GLI2, GLIPR2, GLTP, GMPPA, GMPPB, GNB5, GNG3, GNG4, GNG7, GNPDA2, GNPTG, GOLGA7, GPALPP1, GPATCH2, GPC6, GPCPD1, GPM6B, GPN2, GPR176, GPR87, GPRASP2, GRHPR, GRK3, GSK3B, GSTO2, GSX2, GTF2A1, GTF2IRD1, GTPBP2, GUCD1, GUF1, HACD1, HACD3, HADHA, HAUS4, HDHD2, HDLBP, HEATR5B, HECTD2, HELZ, HERC2, HERC6, HGSNAT, HHAT, HIBADH, HINT2, HIVEP3, HK2, HMGB1, HNRNPU, HOOK3, HOXA13, HOXD10, HP1BP3, HPCAL4, HSD17B11, HSD17B14, HSPA5, HSPB7, HSPB8, HTR7, HTRA1, HTRA3, HYI, IDE, IDNK, IKBKB, IKZF5, IL17RC, IL20RA, ILDR1, ILF3, IMP3, INKA1, INO80D, INPP4B, INTS10, INTS12, IP6K2, IPO8, IQCK, IRAG1, IRX1, ITGA1, ITGA2, ITGB6, ITGB8, ITIH5, ITM2C, IWS1, JAGN1, JAKMIP3, JAM2, JAZF1, JMY, KANK1, KAT14, KCNC2, KCNH5, KCNMA1, KCTD1, KCTD14, KDM4C, KDSR, KIF13A, KIF5B, KLF3, KLF4, KLF5, KLF6, KLHL29, KLHL3, KLHL41, KLHL42, KPNA3, KRABD3, KRT24, KRTCAP2, L3HYPDH, LAMP2, LAMTOR1, LAMTOR3, LAP3, LARP6, LAS1L, LATS1, LCMT1, LDAH, LDHB, LDLRAP1, LEPROT, LHPP, LIMS2, LMF1, LMO4, LMTK2, LNPEP, LPAR1, LPAR3, LRCH1, LRRC28, LRRC8C, LRRFIP1, LRRK1, LSAMP, LYNX1, MAGI1, MAGIX, MAN1A2, MANBAL, MAP1LC3A, MAP3K2, MAP3K6, MAP3K7, MAP6, MAP7D1, MAPKAP1, MBP, MBTD1, MCAT, MCC, MCEE, MCM8, MCMBP, MCOLN2, MCTP2, MECR, MED11, MED13, MED27, MED30, MEF2D, MET, METAP2, METTL16, METTL23, METTL25B, MEX3C, MGAT4A, MGLL, MGP, MIB1, MICOS10, MIGA1, MIOS, MIS12, MISP, MITF, MKKS, MKLN1, MKX, MLX, MMGT1, MMP27, MOB3A, MOB3C, MOCS2, MOCS3, MOSMO, MOV10, MPC2, MPHOSPH8, MPND, MPP7, MRGPRF, MRI1, MRM3, MRPL14, MRPL2, MRPL20, MRPL21, MRPL27, MRPL34, MRPL35, MRPL42, MRPL43, MRPL45, MRPS23, MRTFB, MSRA, MSRB2, MTCH1, MTF1, MTF2, MTFMT, MTPAP, MTRF1L, MTURN, MUC16, MUL1, MVB12B, MXRA7, MYADM, MYG1, MYH11, MYLK, MYO5C, MYO9A, MYOCD, MYZAP, NAA38, NAAA, NADK2, NAGK, NANOG, NAP1L5, NAXE, NCALD, NCOA3, NCOA5, NCS1, NDFIP1, NDFIP2, NDRG3, NDUFA13, NDUFB9, NDUFS4, NECAB3, NECAP2, NECTIN1, NECTIN2, NEDD4L, NEK11, NES, NFAT5, NFATC2, NFIA, NFYB, NGRN, NHLRC2, NHLRC3, NHS, NHSL2, NIBAN1, NICN1, NIF3L1, NINJ2, NIPAL2, NIPAL4, NISCH, NIT2, NKX3-1, NLGN2, NMD3, NME3, NMRK1, NOA1, NOB1, NOL3, NOL9, NPNT, NRSN1, NRXN1, NRXN3, NSMCE4A, NSUN4, NSUN7, NT5DC1, NUB1, NUDT10, NUDT11, NUDT16, NUDT16L1, NUDT5, NUP155, NUP214, NUP35, NUP85, NUS1, NXN, NYNRIN, OAZ3, OCIAD1, OCIAD2, OGFOD3, OGN, OLAH, OLFML3, ORC2, OSBPL10, OSBPL3, OSER1, P2RY1, P3H2, PABPC4L, PAFAH1B2, PAK1, PAK3, PAK6, PAN3, PANK2, PAQR9, PARD3, PARD3B, PARD6G, PARL, PARM1, PARP12, PARP6, PARP8, PARVA, PATJ, PCDH18, PCDH20, PCDH7, PCED1A, PCOLCE2, PDE11A, PDE4A, PDE5A, PDGFC, PDGFD, PDIA3, PDPR, PDS5B, PEBP4, PER3, PET100, PGLS, PGM5, PGPEP1, PGR, PHACTR2, PHACTR4, PHETA2, PHF23, PHLDB2, PHPT1, PHYHIPL, PI4K2B, PIAS1, PID1, PIGG, PIGS, PIGV, PIH1D1, PITPNC1, PITPNM3, PJVK, PKP1, PLA2G12A, PLEK2, PLEKHA2, PLEKHF1, PLEKHO1, PLPP6, PLSCR3, PMEPA1, PNCK, PNKD, PNKP, PNPLA7, PODN, POLK, POLR3A, POLR3GL, POMT1, POPDC1, POPDC3, POU2AF3, POU2F1, PPA2, PPIG, PPM1A, PPM1K, PPM1L, PPM1M, PPP1R2, PPP3CB, PPP4R3B, PPP6R3, PRDM4, PRICKLE2, PRKACB, PRKAR2A, PRKD3, PRKG1, PRMT5, PRPF40A, PRR14, PRR15L, PRR5, PRRX2, PRSS23, PRXL2A, PRXL2B, PSD2, PSD3, PSD4, PSEN1, PSMC2, PSMD11, PSME3IP1, PSMF1, PSPC1, PTAR1, PTBP2, PTOV1, PTPN14, PTPN21, PTPN3, PTPN4, PTPRS, PTRHD1, PUS10, PXYLP1, PYCARD, PYM1, QKI, QTMAN, RAB11FIP1, RAB23, RAB2B, RAB31, RAB34, RAB3GAP1, RAB7B, RAB8B, RAB9A, RAI2, RALGAPA2, RALGAPB, RANBP2, RANGRF, RAP2A, RARS2, RASD1, RASEF, RASL12, RASSF4, RASSF5, RASSF8, RBBP9, RBCK1, RBFOX2, RBFOX3, RBKS, RBM15, RBM17, RBM18, RBM22, RBM24, RBM26, RBM47, RC3H1, RCAN3, REEP4, REPS2, RERG, REV1, REXO2, RFX3, RFX7, RGCC, RGMA, RGMB, RGS5, RIF1, RIGI, RIPK1, RMDN1, RNF115, RNF123, RNF146, RNF169, RNF170, RNF180, RNF181, RNF220, RNF38, RNF43, ROBO1, ROBO2, ROBO3, ROGDI, RORA, RPF1, RPL22L1, RPRD1A, RPRD2, RPRM, RPS15A, RPS27L, RPS6KC1, RPS6KL1, RSF1, RSL24D1, RSPRY1, RTF2, RTKN, RUFY1, RUNDC1, SAMD8, SAP130, SAP30BP, SAR1B, SARAF, SAT2, SATB1, SAXO4, SBF2, SCAMP1, SCAMP2, SCARB2, SCGB3A1, SCMH1, SCN7A, SCPEP1, SCRN2, SDK2, SEMA4B, SEMA4C, SERINC3, SERTAD4, SETD7, SFRP2, SFT2D3, SFXN2, SGK3, SGMS2, SGPL1, SH2D3C, SH3BGRL3, SH3D19, SH3GLB2, SH3PXD2A, SH3PXD2B, SH3RF3, SHANK2, SHISA4, SHISA5, SHLD2, SIDT2, SIGIRR, SIN3A, SIRT1, SIRT3, SKIL, SLC12A9, SLC15A4, SLC16A9, SLC18A2, SLC22A23, SLC24A3, SLC25A16, SLC25A24, SLC25A25, SLC25A28, SLC25A29, SLC25A40, SLC27A1, SLC27A3, SLC2A10, SLC2A12, SLC33A2, SLC35A5, SLC35B2, SLC38A11, SLC39A11, SLC39A9, SLC40A1, SLC44A2, SLC44A5, SLC45A3, SLC66A3, SLC71A1, SLC8A1, SLC9D1, SLIT2, SLMAP, SLTM, SLU7, SLURP2, SMAD2, SMAD3, SMAD4, SMAD5, SMAD9, SMARCAD1, SMDT1, SMIM14, SMIM19, SMIM20, SMIM8, SMO, SMOC2, SMURF2, SMYD3, SNAP23, SNAP29, SNAP47, SNCAIP, SNRNP200, SNRPN, SNTB2, SNX13, SNX14, SNX21, SNX33, SOAT1, SOCS3, SORBS1, SORBS2, SORT1, SOX2, SP1, SP8, SPATA18, SPATA20, SPATA6, SPCS1, SPECC1, SPRED1, SPSB3, SPTBN1, SPZ1, SRP68, SRR, SS18, SSU72, ST3GAL3, ST8SIA4, STAT2, STAU2, STEAP3, STK24, STK26, STOX2, STX17, STYX, SUMF2, SWT1, SYNCRIP, SYNPO2, SYNPO2L, SYT12, SYT17, SYTL1, SYTL4, TAF3, TAMALIN, TANC1, TANC2, TAPBPL, TASP1, TBC1D1, TBC1D12, TBC1D14, TBC1D16, TBC1D32, TBC1D9B, TBCEL, TBX3, TCEA3, TCF21, TCF7L1, TCF7L2, TCHP, TDP1, TDRP, TEAD2, TEF, TEN1, TENT2, TENT5B, TET2, TEX2, TEX264, TFDP2, TGFB2, TGFBR1, TGFBR3, TGFBRAP1, THADA, THAP4, THRAP3, TIA1, TIGD2, TIMM22, TINF2, TM2D3, TM9SF3, TMBIM1, TMC4, TMCC3, TMCO4, TMED7, TMEM101, TMEM119, TMEM120A, TMEM125, TMEM14A, TMEM175, TMEM178A, TMEM18, TMEM185B, TMEM203, TMEM205, TMEM216, TMEM222, TMEM230, TMEM237, TMEM245, TMEM256, TMEM260, TMEM43, TMEM44, TMEM88, TMEM8B, TMEM98, TMTC1, TMUB2, TNC, TNFRSF19, TNFRSF21, TNFSF15, TNRC6A, TNS1, TOM1L2, TPPP3, TRAF7, TRAPPC1, TRAPPC2L, TRIB1, TRIM41, TRIM45, TRIM5, TRIM56, TRIP12, TRMT6, TRNAU1AP, TRO, TRPM4, TRPV2, TSHZ1, TSHZ3, TSKU, TSPAN2, TSPAN9, TSPYL1, TSTD1, TTC17, TTC7A, TTC7B, TTLL7, TUBB6, TUBE1, TUT7, TWIST2, TXNDC15, U2SURP, UACA, UBAC2, UBAP1, UBE2J2, UBE2Q1, UBE2QL1, UBIAD1, UBL7, UBQLN1, UBR3, UBXN10, UCP3, UFSP2, UGGT2, UNC5C, UQCC5, URGCP, URI1, USE1, USP19, USP40, USP44, USP53, USP8, USP9Y, UTP4, VAPA, VAT1, VCP, VEZF1, VGLL3, VMA12, VPS16, VPS25, VPS26B, VPS35, VPS4A, VPS4B, VPS51, VPS53, VPS54, VRK3, VSIG2, VSTM2A, WAC, WASF2, WASL, WDFY2, WDR11, WDR33, WDR35, WDR44, WDR70, WDR83OS, WSCD2, WWP2, XAB2, XPO5, XRN2, XYLT2, YPEL5, YTHDC1, YY1, ZBTB20, ZBTB4, ZBTB49, ZC3H12B, ZC3H13, ZC3H6, ZC4H2, ZCCHC3, ZDHHC16, ZDHHC2, ZDHHC4, ZDHHC6, ZFHX3, ZFP90, ZFYVE21, ZGPAT, ZMAT1, ZMYM2, ZNF106, ZNF18, ZRANB1, ZSCAN21, ZSWIM7, ZSWIM8, ZUP1
Column: NIHMS1529083-supplement-4.xlsx-Chandran-Unnamed_5
Caption: and to 943 genes upregulated in metastatic prostate cancer (P < 0.0001; Fig. 6f, **Supplementary Table S2**)

Paper: PMC6639130 (part 1 of 3)
